Gene lists read by software from the paper's tables and supplementary files (Rummagene). Names were converted to human gene symbols, whatever the organism studied; row order is not kept.

Genes (15): IL1B, CCL2, IL3, LTB, VEGFA, IL2, IL18, TNF, IL13, NGF, IL4, PGD, IL10, CCL5, IL6
Column: ar1446.nxml--Mediator

Paper: PMC1064877
